Paper: PMC13434311
Source: Rummagene, which extracts columns of genes from supplementary tables. Genes are given as human symbols even where the study used another organism, and not in the table's order.

Column: 41467_2026_74334_MOESM3_ESM.xlsx-Supplementary_Data_8-Unnamed_3
Genes (88): ACP3, ADGRL3, AMPH, ANKS1B, ARHGEF7, ARL15, ASTN2, ATP8A1, AUTS2, CACNA2D1, CADM2, CARMIL1, CBFA2T2, CBLB, CCDC50, CHD7, CMTM7, CNTNAP2, CRACD, CRYBG3, CTNNA2, DACH1, DNAH14, ELMO1, FAT4, FBXL7, FHIT, FIGN, FUT8, GDAP1, HDAC9, HEPACAM2, HS3ST5, IMMP2L, JAKMIP2, KALRN, KCNB2, KCNMA1, KCTD16, LHFPL3, LHFPL6, LPIN2, LRMDA, MACROD2, MAGI1, MAML3, MAP3K5, MCC, MIER1, MLLT3, MT-CO2, MYRIP, NDST3, NFASC, NFIB, NPAS3, NRXN1, NRXN3, PCDH15, PCSK2, PLCB4, PLCL2, PLCXD3, POC1B, POLA1, PRIM2, PRUNE2, RAD51B, RANBP17, RBFOX1, RFX3, ROBO1, SAAL1, SDK2, SH3GL2, SIPA1L3, SLAIN1, SLC12A2, SLC38A11, SLCO5A1, SRGAP1, STXBP5L, SYBU, SYTL2, TNIK, TSHR, VPS13A, WASF3
